Source: Rummagene, which extracts columns of genes from supplementary tables. Genes are given as human symbols even where the study used another organism, and not in the table's order.

Genes (7): CMA1, HPRT1, IL10, IL13, IL17A, IL6, SERPINE1
Column: fimmu-14-1138215.nxml--Gene
Caption: the formula POWER (2, -ΔCT)*10,000 (36–38). The list of the primers is provided in **Table 1**  Mouse qPCR primersHGPRTtryptase β2chymasemuc1Sftp-DEotaxinPAI-1IFNγTNFαIL13IL17AIL10IL6

Paper: PMC10028191
